Gene lists read by software from the paper's tables and supplementary files (Rummagene). Names were converted to human gene symbols, whatever the organism studied; row order is not kept.

Genes (5): QPCT RELN FMOD MITF C3
Column: plants-11-00462.nxml--Parameter
Caption: **Table 3**  Pearson correlation between salinity, genotoxicity, and growth parameters. V. faba roots were exposed to C3 (EC: 2.01–2.24 dS m−1) and C4 water (EC: 3.46–7.00 dS m−1) during 48 hC3ECMIMCNRLFM

Paper: PMC8840222
